Paper: PMC8703808
Source: Rummagene, which extracts columns of genes from supplementary tables. Genes are given as human symbols even where the study used another organism, and not in the table's order.

Column: life-11-01373.nxml--Unnamed_0
Genes (10): BSG, CD1C, CD4, CLEC4C, ENTPD1, NRP1, SELL, TBXT, THBD, TNFRSF1B
